Paper: PMC11177104
Source: Rummagene, which extracts columns of genes from supplementary tables. Genes are given as human symbols even where the study used another organism, and not in the table's order.

Column: 24133Table_S3._Mtb-Human_PPI_Network.xlsx-Mtb_21_-Human_202-Gene_Name
Genes (201): ABCF2, ACACA, ACADSB, ACOT7, ACSL3, ADAR, AHCYL1, ALDH1A2, AMOT, ANKHD1, ANKRD17, ANXA1, AP3D1, ARFGAP1, ASNS, ATAD3A, ATP6V1B2, BAG2, BCLAF1, BOP1, BPNT1, BRCC3, BSG, BTF3, BUD31, BZW1, CAND1, CAT, CCDC137, CDC123, CEP162, CEP43, CEP55, CIAO1, COPA, COPB2, COPE, COPS4, CWF19L1, DBN1, DCTN1, DDX23, DDX6, DEK, DHFR, DHX30, DNAJB11, DYNC1H1, DYNLRB1, EBNA1BP2, ECI2, EFHD1, EFHD2, EIF2B3, EIF3H, EIF3I, ENO1, ENY2, FAM32A, FERMT2, FLNB, FMR1, FN3KRP, FRG1, FUS, GAPDH, GFM1, GLRX3, GNAS, GNB1, GNG12, GNL2, GSN, GSPT1, H1-0, H3-3A, HAT1, HLA-A, HP1BP3, HSPA9, HSPD1, IGF2BP3, IMPDH1, ITPRID2, KIF2A, KPLCE, KPNA2, LAMB1, LAMP1, LDHB, LIG1, LMNB1, LMNB2, LRPPRC, LRRC47, LSM12, LSM4, MACROH2A1, MCM4, MCM7, MDK, ME2, METAP1, MPRIP, MRPS33, MRPS9, MSH6, MTAP, MYDGF, NAP1L4, NARS1, NCAPH, NDUFA9, NIP7, NMD3, NOC3L, NOL12, NOMO3, NUDT21, NUP107, NUP153, PAWR, PCK2, PDLIM1, PEPD, PFAS, PFKP, PGAM5, PHPT1, PKM, POLD3, PPIB, PPP1R12A, PROCR, PSMC6, PTCD3, PWP1, QKI, QPRT, QRSL1, RAI14, RALA, RBM17, RBM25, RBM28, RCN1, RIOX2, RLIG1, RP9, RPA2, RPS27, RPS5, RSBN1L, S100A11, S100A13, S100A9, SARNP, SCFD1, SF3A3, SGTA, SLC25A10, SLC25A4, SLK, SMC3, SMU1, SNRPA1, SORD, STX7, SUGT1, SUMO1, SUPV3L1, TACO1, TAF5, TAF9B, TEX10, THOP1, TIMCC, TIMM13, TIMM23, TJP1, TMED7, TMOD1, TOMM70, TPD52L2, TRIM28, TSFM, TXLNA, TXNRD1, UACA, UBE2I, UBE2T, UCHL3, UQCR10, UTP20, VDAC2, VPS35, VPS4A, WDR1, YES1, YWHAE, ZNRD2

Column: 24133Table_S1._Overlapped_proteins_between_this_study_and_literature.xlsx-Sheet1-Human_Gene_Name
Genes (10): AHCYL1, BTF3, H3-3A, MCM7, NAP1L4, NUDT21, NUP153, SARNP, TIMM13, TXNRD1
